Source: Rummagene, which extracts columns of genes from supplementary tables. Genes are given as human symbols even where the study used another organism, and not in the table's order.

Genes (30): AHI1, ALMS1, ARL6, BBS1, BBS10, BBS12, BBS2, BBS4, BBS5, BBS7, BBS9, CCDC28B, CEP290, GLIS2, INVS, IQCB1, MKKS, MKS1, NEK8, NPHP1, NPHP3, NPHP4, RPGRIP1L, SDCCAG8, TMEM216, TMEM67, TRIM32, TTC21B, TTC8, WDPCP
Column: jmedgenet-2012-100875.nxml--Official_gene_symbol
Caption: ALMS due to the large size of ALMS1 coding sequence (12 kb, 24 exons; **table 1**)  Genes included in the targeted enrichment strategy and their associated disorders–NPHP6NPHP10NPHP1NPHP2NPHP3NPHP4NPHP5NPHP7NPHP8NPHP9NPHP11NPHP12

Genes (16): ARL6, BBS1, BBS10, BBS12, BBS2, BBS4, BBS5, BBS7, BBS9, CEP290, MKKS, MKS1, SDCCAG8, TRIM32, TTC8, WDPCP
Column: jmedgenet-2012-100875.nxml--BBS

Genes (12): CEP290, GLIS2, INVS, IQCB1, NEK8, NPHP1, NPHP3, NPHP4, RPGRIP1L, SDCCAG8, TMEM67, TTC21B
Column: jmedgenet-2012-100875.nxml--NPHP

Paper: PMC3436454
